Paper: PMC7710278
Gene lists read by software from the paper's tables and supplementary files (Rummagene). Names were converted to human gene symbols, whatever the organism studied; row order is not kept.

Column: jciinsight-5-142560-s099.xlsx-SUPPLEMENTARY_TABLE_3-Gasparotto_et_al
Genes (17): CCL2, CCL28, CCL4, CCL5, CXCL10, CXCL12, CXCL14, CXCL5, CXCL8, IL15, IL16, IL1B, IL32, IL33, IL6, IL7, SOX7
